Paper: PMC5339435
Gene lists read by software from the paper's tables and supplementary files (Rummagene). Names were converted to human gene symbols, whatever the organism studied; row order is not kept.

Column: leu2016238x11.docx-0-Gene_Symbol
Caption: Click here for additional data file
Genes (32): BAG3, ZFP36, CASZ1, OSR2, MAK, IER5, LDLR, MYADM, EIF4H, ZNFX1, RAB11FIP1, LGALS3, TPM3, SNAP23, RPS6KA5, WHAMM, TIAM2, NAMPT, CFAP210, SLC30A1, HYCC2, FBXO32, EGR2, TNFAIP8, JMY, IP6K2, TSC22D3, MCL1, HBP1, DNAJB4, ARID4B, MANEA

Column: leu2016238x11.docx-1-IP6K2
Caption: Click here for additional data file
Genes (23): SOCS3, ZFAND6, ATXN1L, NR2C2, IRF1, MIMS1, GPHRB, ZNF394, NRROS, MT2A, KLF9, PKM, PPM1A, DNAJB4, ZFX, C3orf38, AGPAT4, CHIC2, ARL4A, NLRX1, CD83, CSF2, COQ10B
